Paper: PMC10577471 (part 1 of 2)
Gene lists read by software from the paper's tables and supplementary files (Rummagene). Names were converted to human gene symbols, whatever the organism studied; row order is not kept.

Column: 23332Supplementary-tables.xls-COEXHEART-Unnamed_2
Genes (5): ADAM15, CNOT12, SEMA3F, TNFRSF4, UBE2L6

Column: 23332Supplementary-tables.xls-COEXHEART-Unnamed_4
Genes (5): HAUS7, IFITM1, IL3RA, NMI, RFTN1

Column: 23332Supplementary-tables.xls-COEXHEART-Unnamed_5
Genes (5): ADRA2C, ETV7, IL15, PRKD2, STOM

Column: 23332Supplementary-tables.xls-COEXHEART-Unnamed_7
Genes (5): COL18A1, DOC2B, GSDMD, PMAIP1, SELE

Column: 23332Supplementary-tables.xls-COEXHEART-Unnamed_10
Genes (5): BMP1, CDC42EP1, GPR176, LRRC32, TNFRSF10A

Column: 23332Supplementary-tables.xls-COEXHEART-Unnamed_11
Genes (5): CCL8, ECSCR, HELZ2, IRF7, SAMD9L

Column: 23332Supplementary-tables.xls-COEXHEART-Unnamed_17
Genes (5): ANKRD22, APOL1, COXFA4L2, LY6E, MSC

Column: 23332Supplementary-tables.xls-COEXHEART-Unnamed_18
Genes (5): CHST2, IL18BP, NOTCH3, PLS3, SPRY4

Column: 23332Supplementary-tables.xls-COEXHEART-Unnamed_21
Genes (5): APOL3, GBP2, NFKBIA, NRGN, PLA1A

Column: 23332Supplementary-tables.xls-COEXHEART-Unnamed_24
Genes (5): ISG20, LMO2, MCAM, P2RY6, PLEKHG2

Column: 23332Supplementary-tables.xls-COEXHEART-Unnamed_25
Genes (5): CXCL11, ISG15, PLSCR1, RAPGEF5, SLAMF1

Column: 23332Supplementary-tables.xls-COEXHEART-Unnamed_26
Genes (5): ATP8B1, CSF1, GCH1, IRF1, TICAM1

Column: 23332Supplementary-tables.xls-COEXHEART-Unnamed_27
Genes (5): PTGIR, S100A3, TAP2, TRIM22, VCAM1

Column: 23332Supplementary-tables.xls-COEXHEART-Unnamed_28
Genes (5): CXCL10, EVA1C, ICAM1, PLXNA2, TNFSF10

Column: 23332Supplementary-tables.xls-COEXHEART-Unnamed_29
Genes (5): CARD16, DHX58, HLA-B, PSME2, TNFRSF6B

Column: 23332Supplementary-tables.xls-COEXHEART-Unnamed_30
Genes (5): KLHL5, LIMK2, PARP14, RGS16, SP110

Column: 23332Supplementary-tables.xls-COEXHEART-Unnamed_32
Genes (5): C2CD2, MAPK11, PARP12, SCARF1, TNIP2

Column: 23332Supplementary-tables.xls-COEXHEART-Unnamed_33
Genes (5): ADGRE1, CCL11, IFI35, NLRC5, SOX7

Column: 23332Supplementary-tables.xls-COEXHEART-Unnamed_34
Genes (5): CXCL2, IFI16, MYRFL, PLEKHG1, PML

Column: 23332Supplementary-tables.xls-COEXHEART-Unnamed_35
Genes (5): IDO1, IL32, NFKB2, RAMP3, SHISA5

Column: 23332Supplementary-tables.xls-COEXHEART-Unnamed_36
Genes (5): ARID5A, BATF2, EVA1B, PIK3C2B, WARS1

Column: 23332Supplementary-tables.xls-CERNA-ceRNA_name_list
Genes (172): ABTB1, AHNAK2, AKT2, ANKRD40, AP2B1, ARL2, ASB1, BAG1, BCL2L11, BCL2L13, C8orf33, CALCOCO1, CASP2, CAVIN1, CBFA2T3, CCNQ, CDC37, CDCA7L, CDIP1, CDR2L, CENPP, CINP, CMIP, CNTNAP3B, COBLL1, COL6A1, CSNK1G1, CSRP1, CTSK, DDX17, DESI1, DNAJC9, DNPEP, DPYSL3, DUT, EEF1G, EHMT1, EIF4G3, ENC1, ERBB3, ERCC6, ESR1, EVA1A, FADS1, FBXW11, FKBP5, FOXN3, FUT4, GABBR1, GPX2, HGSNAT, HTRA1, IGF2R, INO80, IPPK, IRAK1, IRAK4, ITGA3, JAGN1, KIF18B, KIF1B, KLF7, KLHL18, KLHL27, LDHD, LEMD2, LNPEP, LRP10, LZTS3, MAP2K7, MAPK1, MBOAT2, MCM2, MCRIP1, MED9, MKNK2, MLIP, MRPL48, MRPS2, MYO1E, MYO5C, MYSM1, MZB1, NAT9, NATD1, NEUROG2, NFATC2IP, NGEF, NOTCH2, NPHP4, NRARP, NRBP1, NUAK2, NXF1, OSBP, PALD1, PCLAF, PEAR1, PHF13, PHGDH, PIK3R1, PIM3, PLEKHO2, PNPLA2, POMT2, PPIF, PPM1F, PPP1R9B, PPP6R1, PRCC, PSAP, PSD4, PTGES, PUDP, PVR, PVRIG, PWWP2B, R3HDM2, RAB39B, RAB3D, RABGAP1, RALGPS1, RAVER1, RBM23, RBM25, RFLNB, RIC8B, ROR2, RPRD1B, RPS23, RPS6KA4, RPS6KB2, RSPRY1, RUNDC1, SCAP, SEMA4C, SLC11A1, SLC25A22, SLC2A3, SLC38A12, SLC48A1, SMAD3, SMIM3, SMS, SNRK, SSBP4, SSRP1, STAT3, SUPT5H, TARBP1, TIGD5, TINF2, TLCD3A, TMEM51, TMEM54, TMEM87B, TRAF3, TTLL5, TXNL4B, UBE2G2, UBE3B, UBL7, UMPS, UNKL, VAMP8, YWHAB, ZBTB42, ZFYVE27, ZMIZ2, ZNF618, ZNF76, ZNF776

Column: 23332Supplementary-tables.xls-CERNA-Unnamed_1
Genes (9): ARHGEF11, CDIP1, EIF5A, KLF13, LLGL1, LYPLA2, PTCD3, TP53I11, UBALD1

Column: 23332Supplementary-tables.xls-CERNA-Unnamed_2
Genes (9): AGAP3, CLSTN3, EZH1, LASP1, OSR2, RBM23, SH2B3, SLC9A1, WDR1

Column: 23332Supplementary-tables.xls-CERNA-Unnamed_3
Genes (9): CD99L2, CLN8, FASN, KRT80, LIMK1, MED9, TAX1BP3, TLNRD1, XRRA1

Column: 23332Supplementary-tables.xls-CERNA-Unnamed_4
Genes (9): B4GALT5, CHMP3, FAAP100, FOSL1, PEAK1, SHANK3, SMIM3, TOB2, VAV2

Column: 23332Supplementary-tables.xls-CERNA-Unnamed_5
Genes (9): ADCY6, FAM53C, MTURN, NIPA1, NPTXR, RREB1, SMS, TXNDC5, UBTD1

Column: 23332Supplementary-tables.xls-CERNA-Unnamed_6
Genes (8): FASTK, H6PD, MARK2, MRPL14, MRPS2, SPPL2B, TBL1X, TGIF2

Column: 23332Supplementary-tables.xls-CERNA-Unnamed_7
Genes (9): COMMD6, DOLPP1, LMNA, NAV2, PEAR1, PLPPR2, PPP1CA, ST6GAL1, TTL

Column: 23332Supplementary-tables.xls-CERNA-Unnamed_8
Genes (9): BAX, CCNQ, COL18A1, DHX8, KMT2B, PGP, PRRT4, SCAMP5, TIPE1

Column: 23332Supplementary-tables.xls-CERNA-Unnamed_9
Genes (9): FBRS, HMGB3, IRAK4, MYEOV, OSBPL5, PDAP1, STAG3, TARBP2, ZBTB47

Column: 23332Supplementary-tables.xls-CERNA-Unnamed_10
Genes (9): CHTOP, DDX6, DENND2C, FAM193B, LMAN2, PEA15, SLC48A1, WDR18, ZNF343

Column: 23332Supplementary-tables.xls-CERNA-Unnamed_11
Genes (9): AKT2, ALKBH6, CYB561A3, FJX1, GPR3, MT1G, PLEC, SESN1, TTC1

Column: 23332Supplementary-tables.xls-CERNA-Unnamed_12
Genes (9): BAZ1B, C1QTNF5, FOXRED2, GNL3L, KLHL18, MNT, OGFR, OXSM, PTOV1

Column: 23332Supplementary-tables.xls-CERNA-Unnamed_13
Genes (9): CSF1, EGFL8, GPR157, HSPA8, IKBKB, MFRP, MXRA8, NUP50, PSAP

Column: 23332Supplementary-tables.xls-CERNA-Unnamed_14
Genes (9): ACVR1, DAG1, FGFR1, GAB2, PLEKHO2, RPN1, SAYSD1, SCN1B, TBX21

Column: 23332Supplementary-tables.xls-CERNA-Unnamed_15
Genes (8): AGFG2, BPHL, CCT7, H2BC21, LNPEP, MFN2, TBC1D13, VOPP1

Column: 23332Supplementary-tables.xls-CERNA-Unnamed_16
Genes (9): C1QB, CHAD, EPB41L1, MCM2, NBL1, NCALD, RAB11FIP3, WTIP, YKT6

Column: 23332Supplementary-tables.xls-CERNA-Unnamed_17
Genes (9): BSG, C1QA, CDC5L, CHID1, MBD3, MICALL1, SLAIN2, TINF2, TRAF1

Column: 23332Supplementary-tables.xls-CERNA-Unnamed_18
Genes (9): APEX2, CMTR1, HMGA2, NAT9, PPARD, PRELP, UBE3C, WSCD1, ZDHHC9

Column: 23332Supplementary-tables.xls-CERNA-Unnamed_19
Genes (8): CERS6, CLDN7, EPHA2, GPANK1, GRB2, SERPINB8, SESN2, TOR3A

Column: 23332Supplementary-tables.xls-CERNA-Unnamed_20
Genes (8): CCNF, CLK3, DDX52, FOXJ2, LEMD2, MINK1, SF3A1, TEX261

Column: 23332Supplementary-tables.xls-CERNA-Unnamed_21
Genes (9): APEX1, BBC3, CRCP, ERCC6, JPH1, LMNB2, PPM1L, TBC1D20, ZSCAN25

Column: 23332Supplementary-tables.xls-CERNA-Unnamed_22
Genes (9): ATXN7, CD276, CHD2, DHCR7, FZD4, MED24, NAGK, PNKD, RIC8B

Column: 23332Supplementary-tables.xls-CERNA-Unnamed_23
Genes (9): ADH6, MLLT1, RETREG3, SP1, SUN1, TNFRSF1A, TRAF3, TUFT1, USF1

Column: 23332Supplementary-tables.xls-CERNA-Unnamed_24
Genes (8): BEND3, CDKN2B, CSRP1, FOSL2, GIGYF1, MAP3K9, SLITRK6, XYLT2

Column: 23332Supplementary-tables.xls-CERNA-Unnamed_25
Genes (9): CABIN1, HIP1, HYCC2, KMT5B, MAGIX, SH3BP2, SMURF1, SSBP4, STRN4

Column: 23332Supplementary-tables.xls-CERNA-Unnamed_26
Genes (9): FBXL19, MAPKAPK2, MOB3A, PRKAR2A, RHBDD2, SLC7A5, UBL7, YPEL1, ZKSCAN8

Column: 23332Supplementary-tables.xls-CERNA-Unnamed_27
Genes (9): AGAP2, BCL2L2, CCNY, CLCN7, FBXW8, MLIP, NAA60, VGLL4, WBP1L

Column: 23332Supplementary-tables.xls-CERNA-Unnamed_28
Genes (9): AP1M1, CNTNAP3B, DNAJC7, FAM167A, MYO1D, RPS3, SDC2, SIRPA, SLC25A44

Column: 23332Supplementary-tables.xls-CERNA-Unnamed_29
Genes (9): ENG, GUCD1, KDM6B, KMT5A, LDHD, MAF1, MGAT4A, TNFRSF1B, TRAPPC4

Column: 23332Supplementary-tables.xls-CERNA-Unnamed_30
Genes (9): CCDC88C, DHDDS, IGDCC3, IPCEF1, MATCAP1, MZB1, TENT5B, THEM6, TMEM201

Column: 23332Supplementary-tables.xls-CERNA-Unnamed_31
Genes (8): ATP6V0E2, CTSD, CYP2W1, IRF4, JADE2, LENG8, MLXIP, PACSIN3

Column: 23332Supplementary-tables.xls-CERNA-Unnamed_32
Genes (8): CASZ1, CDK19, DCAF8, ELAPOR1, IQGAP2, KCTD21, MAML1, RGS16

Column: 23332Supplementary-tables.xls-CERNA-Unnamed_33
Genes (8): APLN, DHX57, FLOT2, GSS, HOXC13, HTT, PELI3, SLC68A1

Column: 23332Supplementary-tables.xls-CERNA-Unnamed_34
Genes (8): ABR, ATG16L1, BACE1, ERG28, RCE1, RTL10, WIPF2, YOD1

Column: 23332Supplementary-tables.xls-CERNA-Unnamed_35
Genes (9): ALKBH5, CBX7, CD83, CLDN15, COBLL1, KMT2C, PIP5K1A, PRPS1, TMEM50A

Column: 23332Supplementary-tables.xls-CERNA-Unnamed_36
Genes (9): ANGEL1, CENPP, FBXO10, FZD5, GMEB2, IQSEC1, SULT4A1, THAP3, WDTC1

Column: 23332Supplementary-tables.xls-CERNA-Unnamed_37
Genes (9): CD151, IGF2R, NFATC4, SH3BP4, TMEM150C, TMEM258, UBN2, USP22, VMA12

Column: 23332Supplementary-tables.xls-CERNA-Unnamed_38
Genes (7): COL4A4, MAPRE3, NF2, RPRD1B, TNS2, TOLLIP, ZNF512B

Column: 23332Supplementary-tables.xls-CERNA-Unnamed_39
Genes (9): ADD1, ATXN7L1, DHX34, MLEC, PROS1, SBNO1, SH3PXD2A, SLC11A1, TMEM127

Column: 23332Supplementary-tables.xls-CERNA-Unnamed_40
Genes (9): CACFD1, CLDN4, NGEF, PCYOX1, PPP2R1A, RPL13, SLC12A9, THRA, ZNF473

Column: 23332Supplementary-tables.xls-CERNA-Unnamed_41
Genes (9): CDK2AP1, CENPM, DCTN5, EVA1A, FAM53A, GFUS, MMP14, PPARGC1B, ST6GALNAC6

Column: 23332Supplementary-tables.xls-CERNA-Unnamed_42
Genes (8): CBX6, INTS11, MTHFR, NKIRAS2, SIRT3, STK11, WDR4, ZBTB42

Column: 23332Supplementary-tables.xls-CERNA-Unnamed_43
Genes (9): ATP2B1, DGKD, EEF1G, HCFC1, HDGF, MANEAL, PER1, SLC44A3, TAB1

Column: 23332Supplementary-tables.xls-CERNA-Unnamed_44
Genes (9): ASB1, C19orf25, EHD2, IP6K3, PRRC2B, RBM19, SOX12, TEAD3, WASF2

Column: 23332Supplementary-tables.xls-CERNA-Unnamed_45
Genes (7): BTBD9, CASP2, KMT5C, NEURL1, POLR3D, RAB1B, TSKU

Column: 23332Supplementary-tables.xls-CERNA-Unnamed_46
Genes (9): GREB1, NXF1, PAK6, SH3BP5L, SNX12, TSN, TTYH3, URGCP, USF3

Column: 23332Supplementary-tables.xls-CERNA-Unnamed_47
Genes (9): AGO2, CYREN, MAFG, SERPINH1, TMEM184B, TNS1, TSG101, UCK1, VAMP8

Column: 23332Supplementary-tables.xls-CERNA-Unnamed_48
Genes (9): CDS2, DNPH1, EFCAB14, NOTCH3, OSBP2, PRCC, RAB15, STMN3, ZNF384

Column: 23332Supplementary-tables.xls-CERNA-Unnamed_49
Genes (9): ARHGAP32, ATP9A, FBXO41, GDF1, HNF1A, RSPRY1, SARM1, TMED8, TNFRSF10D

Column: 23332Supplementary-tables.xls-CERNA-Unnamed_50
Genes (9): ARMC5, CAPRIN2, HECTD4, LRRC32, MRPL48, RBM38, TBC1D16, TRMT61A, ZNF750

Column: 23332Supplementary-tables.xls-CERNA-Unnamed_51
Genes (9): ACVRL1, ARMH3, ASPNAT, CALM3, HYOU1, INTS3, LRP1, SELENBP1, TIGD5

Column: 23332Supplementary-tables.xls-CERNA-Unnamed_52
Genes (9): ATP8B1, COL5A1, EFTUD2, MYCN, PCYOX1L, PLXNA3, PXDN, R3HDM2, TSEN34

Column: 23332Supplementary-tables.xls-CERNA-Unnamed_53
Genes (9): ARF3, ASB13, CCNJL, NBPF15, PANX1, PTPN18, TAGLN2, UBE2J1, ZNF776

Column: 23332Supplementary-tables.xls-CERNA-Unnamed_54
Genes (9): ANKH, CCND2, GATA2, KIF1A, KIF1B, MAPK8IP2, NADK, SPTLC2, TMUB1

Column: 23332Supplementary-tables.xls-CERNA-Unnamed_55
Genes (9): ABHD2, ARVCF, CNNM3, DUSP9, HNRNPL, RNF216, UNKL, ZBTB2, ZFHX3

Column: 23332Supplementary-tables.xls-CERNA-Unnamed_56
Genes (9): AMDHD2, CDC42, FBXW11, GCC2, IFT46, POLE, SCAMP4, SMARCD2, SNAP47

Column: 23332Supplementary-tables.xls-CERNA-Unnamed_57
Genes (9): CECR2, CHKA, ENC1, EPB41, FBXO31, HCLS1, MLST8, SIK1, SLC35E4

Column: 23332Supplementary-tables.xls-CERNA-Unnamed_58
Genes (8): ATG9A, CALU, DESI1, LBH, TMEM52, USP19, ZNF362, ZNF385A

Column: 23332Supplementary-tables.xls-CERNA-Unnamed_59
Genes (8): C6orf136, H1-0, PHF19, PPIE, PSD4, SMARCD1, UNK, ZNF106

Column: 23332Supplementary-tables.xls-CERNA-Unnamed_60
Genes (9): DUT, GRHL2, HSD3B7, MAU2, NRBP2, SGSH, SLC2A8, SLC7A2, SPEN

Column: 23332Supplementary-tables.xls-CERNA-Unnamed_61
Genes (9): ABI2, AHNAK2, EIF5AL1, MCM4, MICU1, SUV39H1, UBFD1, UBN1, WAC

Column: 23332Supplementary-tables.xls-CERNA-Unnamed_62
Genes (9): ABCG1, ADAR, AKAP10, GALNT2, JUP, KIF18B, NHLH1, RANBP3, SRRM2

Column: 23332Supplementary-tables.xls-CERNA-Unnamed_63
Genes (8): ABTB1, ARHGAP17, DCAF7, FRMD6, KCTD1, RHOBTB2, SNAI1, SPRY4

Column: 23332Supplementary-tables.xls-CERNA-Unnamed_64
Genes (9): BTBD2, CRELD1, CTSK, FYCO1, GYS1, LARP1, PANX2, POU4F1, USH1C

Column: 23332Supplementary-tables.xls-CERNA-Unnamed_65
Genes (9): CARHSP1, CHD4, LETMD1, NCLN, PARP3, PI4KB, SRRM3, SUPT5H, ZNF2

Column: 23332Supplementary-tables.xls-CERNA-Unnamed_66
Genes (9): ARL2, FAAP24, KCTD5, PRKD2, RARA, RBSN, SLC31A1, SLC7A8, TSR2

Column: 23332Supplementary-tables.xls-CERNA-Unnamed_67
Genes (9): INO80, IP6K2, NR2C2, NUBP2, P3H3, PIK3CD, SERF2, VAPB, VPS37B

Column: 23332Supplementary-tables.xls-CERNA-Unnamed_68
Genes (9): CDC25B, CDC37, EZR, MT1E, SNU13, TGM2, TP53, TP53INP2, WIPI2

Column: 23332Supplementary-tables.xls-CERNA-Unnamed_69
Genes (8): HGH1, JAGN1, KIAA0319L, N4BP1, PIP5K1C, RAB11FIP4, SUN2, TRPC4AP

Column: 23332Supplementary-tables.xls-CERNA-Unnamed_70
Genes (8): CRAMP1, FDX2, KLHL27, MCM3, NACC2, RHOC, SLC12A7, ZNF3

Column: 23332Supplementary-tables.xls-CERNA-Unnamed_71
Genes (8): ADARB1, CA12, CLCN6, ELK1, HMGA1, PREX1, SCD, SLC27A4

Column: 23332Supplementary-tables.xls-CERNA-Unnamed_72
Genes (9): ABCF2, DVL3, ESR1, FOSB, L3MBTL2, NFIC, PCYT1A, SLC35F2, SMCR8

Column: 23332Supplementary-tables.xls-CERNA-Unnamed_73
Genes (7): FOXN3, MICAL3, PDE3B, PPP6R2, SLC9A8, TRIB1, USP54

Column: 23332Supplementary-tables.xls-CERNA-Unnamed_74
Genes (9): ABL1, CASC3, CHAC1, FAM78A, FNBP1, IPPK, NAA40, PARM1, ZNF134

Column: 23332Supplementary-tables.xls-CERNA-Unnamed_75
Genes (9): CPD, LUZP1, MTSS2, OPHN1, PPM1H, RBM25, TXLNA, ZNF500, ZNF81

Column: 23332Supplementary-tables.xls-CERNA-Unnamed_76
Genes (8): AXL, CDC42BPA, MBOAT2, PDE4A, PLEKHH1, RTN3, SEC14L4, TBC1D10B

Column: 23332Supplementary-tables.xls-CERNA-Unnamed_77
Genes (8): ACTMAP, ANKUB1, HGSNAT, KANSL1, POFUT2, RMND5A, ZC3H7B, ZDHHC8

Column: 23332Supplementary-tables.xls-CERNA-Unnamed_78
Genes (8): BCL2L13, CYB5B, IL2RB, NISCH, PHAF1, PIF1, SLC35D1, TRIOBP

Column: 23332Supplementary-tables.xls-CERNA-Unnamed_79
Genes (8): CCDC71L, FBXO46, FICD, FLYWCH1, OSBP, PRICKLE2, RPL14, SNX11

Column: 23332Supplementary-tables.xls-CERNA-Unnamed_80
Genes (8): AFAP1, CTDSP1, LZTS2, MBOAT7, MECP2, PHF13, SZRD1, ZNF436

Column: 23332Supplementary-tables.xls-CERNA-Unnamed_81
Genes (9): BBS4, COPZ1, DNAJC16, KIF3B, KLF7, MAFF, NTSR1, RAB40C, TSC1

Column: 23332Supplementary-tables.xls-CERNA-Unnamed_82
Genes (9): ACTR8, AGPAT3, B4GALT3, C1orf198, CELF1, CERS5, FADS1, RNF24, TRMT2A

Column: 23332Supplementary-tables.xls-CERNA-Unnamed_83
Genes (9): AKT3, C19orf47, CLASRP, DNAJC30, NICN1, SLC38A10, SNRK, SPIDR, TCEANC2

Column: 23332Supplementary-tables.xls-CERNA-Unnamed_84
Genes (9): C22orf39, CEMIP, CLSTN1, FITM2, METTL26, MFHAS1, PFKFB3, RNFT2, UBE2G2

Column: 23332Supplementary-tables.xls-CERNA-Unnamed_85
Genes (9): DHRS4L2, ERBB3, FBH1, LARS2, NPLOC4, NSF, SDF4, ZDHHC1, ZFYVE26

Column: 23332Supplementary-tables.xls-CERNA-Unnamed_86
Genes (9): DMRTA2, GRAMD1A, KCTD15, KPNA6, MAP4, MOSPD3, MYSM1, STARD10, TTC9

Column: 23332Supplementary-tables.xls-CERNA-Unnamed_87
Genes (9): CENPV, DNAJB12, DNASE1L1, GFAP, H2AJ, HIP1R, PKMYT1, TLCD3A, ZFAND3
